Paper: PMC5733142
Source: Rummagene, which extracts columns of genes from supplementary tables. Genes are given as human symbols even where the study used another organism, and not in the table's order.

Column: v1.xml-Table_4-Gene
Genes (8): C1orf87, CCDC17, CCDC181, CFAP210, CFAP61, CFAP77, ERICH3, SPACA9

Column: v1.xml-Table_4-Synonym
Genes (6): CCDC181, CFAP210, CFAP61, CFAP77, ERICH3, SPACA9
